Paper: PMC7856200
Gene lists read by software from the paper's tables and supplementary files (Rummagene). Names were converted to human gene symbols, whatever the organism studied; row order is not kept.

Column: NIHMS1642115-supplement-6.xlsx-Table_4-GENE_SYMBOL
Genes (214): ACBD6 ACOT1 ADD2 AFM AGBL3 AGGF1 AHSG AIFM2 ALDOA ALG11 ANKK1 ANP32D ANXA2R ANXA8 APAF1 APOA5 APOC3 APOL6 ARCN1 BIN2 BORCS6 C10orf88 C16orf78 C20orf144 C22orf31 C2CD5 CASK CAVIN4 CCDC134 CCDC54 CCDC83 CCL5 CCNB1 CD160 CD164L2 CD24 CDKL5 CELA2A CFAP298 CHRNA9 CKAP2L CLEC14A COQ4 CPLX2 CPN1 CRY2 CST4 DDRGK1 DEFB128 DENND2D DMAC1 DNAAF19 DYNLL2 ECEL1 EFNA1 EFNA2 EHBP1 EHD2 ELP5 EMC4 EPOR EXD3 FAIM FAM177A1 FAM91A1 FCN2 FGF10 FIBCD1 FPR3 FRMD7 FTO FYRD1 GAP43 GAS6 GHITM GLI3 GNAL GRIN2C H2AC21 HAS1 HES5 HLA-DRB1 HNRNPH2 HSD3B1 IL17RC IL36G IQCF1 ITGB2 KCNA3 KIF1A KIF25 KIR3DS1 KRT2 KRT31 KRT34 KRTAP10-7 LAMTOR2 LARGE1 LELP1 LILRA3 LRFN5 LRRC17 LRRC41 LRRC47 LRRFIP2 LYPD6B MAGEB3 MBD3L1 MECOM MFSD12 MIXL1 MLXIP MT3 MUC16 NAPG NASP NEFM NEK7 NFS1 NLRX1 NPBWR2 NR2E1 NUDT16 NUP93 ODF1 OPALIN OR10W1 OR5M10 OR5P2 OR7D4 OR8U8 ORMDL2 OTOGL OVOL2 OXR1 PAPLN PAXBP1 PCDHAC2 PDE9A PDPN PEX3 PMF1 POLRMT PPP1R35 PPP1R9B PPP4R3A PROX1 PROX2 PRSS21 PSMC3IP QRSL1 RAB37 RBMXL2 RGPD1 RILP ROMO1 RPIA RPL3 SEC24B SEMA4C SERTAD4 SH3BGR SLC12A6 SLC25A35 SLC9A5 SLPI SLX1B SMURF1 SNX32 SNX5 SORCS2 SOX9 SPATC1L SPINK14 STC1 STK35 STT3A STX5 SUSD1 TAF10 TBC1D4 TENT5D THOP1 THPO TIPE2 TM9SF3 TMEM140 TMEM151A TMEM182 TMEM208 TMEM42 TNRC6B TRIML2 TTC9B UBE2B WSCD2 XKR4 XPO5 ZCCHC10 ZDHHC12 ZFP36L1 ZKSCAN7 ZMYND12 ZNF234 ZNF274 ZNF385A ZNF414 ZNF44 ZNF45 ZNF548 ZNF563 ZNF691 ZRANB2 ZW10

Column: NIHMS1642115-supplement-5.xlsx-Table_3-Gene_Symbol
Genes (306): ABCD3 ACBD6 ACOT1 ADD2 AFM AGBL3 AGGF1 AHNAK AHSG AIFM2 ALDOA ALG11 ANKK1 ANP32D ANXA2R ANXA8 APAF1 APOA5 APOC3 APOL6 ARCN1 BBLN BIN2 BORCS6 C10orf88 C16orf78 C16orf86 C17orf58 C19orf53 C1GALT1 C20orf144 C22orf31 C2CD5 C6orf120 CABP2 CACNG4 CADM3 CASK CASP14 CAVIN4 CCDC134 CCDC27 CCDC54 CCDC83 CCL22 CCL5 CCNB1 CD160 CD164L2 CD24 CD70 CDC50B CDKL5 CELA2A CFAP298 CHRNA9 CKAP2L CLCN6 CLEC14A COPS4 COQ4 COX7B CPLX2 CPN1 CRY2 CST4 CT45A5 CT45A6 CT47A5 D2HGDH DDRGK1 DEFB128 DENND2D DMAC1 DNAAF19 DOCK2 DRC2 DRC4 DYNLL2 ECEL1 EFNA1 EFNA2 EHBP1 EHD2 EIF3K ELK1 ELP5 EMC4 EPOR EXD3 FAIM FAM177A1 FAM91A1 FBXO28 FCN2 FGF10 FIBCD1 FPR3 FRMD7 FTO FYRD1 GAP43 GAS2L1 GAS6 GASK1B GHITM GIMAP1 GLI3 GNAL GRIN2C GRIP1 H2AC21 HAS1 HCCS HES3 HES5 HLA-DRB1 HNRNPH2 HSD3B1 HTR1F ICE2 IL17RC IL36G IQCF1 ITGB2 JCHAIN KCNA3 KCNE5 KIF1A KIF25 KIR3DS1 KRT2 KRT31 KRT34 KRTAP10-7 LAMTOR1 LAMTOR2 LANCL2 LARGE1 LARP1 LELP1 LILRA3 LOX LRFN5 LRRC17 LRRC41 LRRC47 LRRFIP2 LY6G6F LYPD6B LYSMD4 MAGEB3 MAPDA MARVELD2 MBD3L1 MECOM METTL25B MFSD12 MIB2 MIXL1 MLXIP MT3 MUC16 MYOC NAPG NASP NECAB3 NEFM NEK7 NFS1 NLRX1 NPBWR2 NPIPA1 NR2E1 NUDT16 NUP93 ODF1 OPALIN OR10W1 OR52E6 OR5M10 OR5P2 OR7D4 OR8U8 ORMDL2 OTOGL OVOL2 OXR1 PAPLN PAXBP1 PBDC1 PCDHAC2 PDE9A PDPN PEX3 PGAM4 PGBD2 PLIN4 PMF1 PNLDC1 POLRMT PPP1R35 PPP1R9B PPP4R3A PROX1 PROX2 PRSS21 PSMC3IP PSMD4 QPRT QRFP QRSL1 RAB37 RBMXL2 RCBTB2 RETREG1 RGPD1 RILP RIPOR3 ROMO1 RPIA RPL3 SBDS SEC24B SEMA4C SERF1A SERTAD4 SH3BGR SLC12A6 SLC25A35 SLC9A5 SLPI SLX1B SMURF1 SNX32 SNX5 SORCS2 SOX9 SPATA31A1 SPATC1L SPINK14 SPINT4 SPOP STC1 STK35 STT3A STX5 SUSD1 TACR1 TAF10 TANK TBC1D19 TBC1D4 TECRL TENT5D THOP1 THPO TIPE2 TM9SF3 TMEM140 TMEM151A TMEM182 TMEM208 TMEM42 TMUB1 TNFRSF12A TNRC6B TP53TG5 TPM2 TRAF6 TRIM38 TRIML2 TSHR TTC22 TTC9B TUBA1A TXLNG UBE2B USH1C USP8 UTP20 VMA21 WFDC8 WSCD2 XKR4 XPO5 ZBTB40 ZCCHC10 ZDHHC12 ZFP36L1 ZKSCAN7 ZMYND12 ZNF234 ZNF274 ZNF385A ZNF414 ZNF44 ZNF45 ZNF480 ZNF548 ZNF563 ZNF57 ZNF691 ZRANB2 ZSWIM2 ZW10
